Paper: PMC12868992
Gene lists read by software from the paper's tables and supplementary files (Rummagene). Names were converted to human gene symbols, whatever the organism studied; row order is not kept.

Column: AJH-101-467-s001.xlsx-Sheet1-Supplementary_Table_1_Genes_related_to_inherit_bone_marrow_failure
Genes (81): ABCC6, ABCD4, ABCG5, ABI1, ACD, ACP5, ACSL6, ADA, ADAMTS13, AK2, ALAD, ALAS2, ALK, ANK1, ANO6, AP3B1, ATIC, ATM, ATP7B, BCR, BLNK, BPGM, BRCA1, C1QA, CA2, CALR, CARD11, CARMIL2, CASP8, CBFB, CCND2, CD40LG, CDX2, CFI, CHIC2, CXCR4, DDOST, DDX10, DNAJC21, EGLN1, EPS15, EZH2, F12, F2, FANCF, FAS, FCGR2A, FIP1L1, G6PD, GATA1, HSP90AB1, ID3, IL2RG, IRS4, ITGA2B, JAK2, KMT2C, KMT2D, LCK, LRP1B, MEFV, MLLT11, MYH9, NRAS, NT5C2, PCM1, PIGM, PIK3CD, PMS2, PRPF40B, PTPN11, PTPN22, RHOA, RPL23, RPS26, SET, SH2D1A, SLC7A7, STIM1, TAL2, TNFAIP3

Column: AJH-101-467-s001.xlsx-Sheet1-Unnamed_1
Genes (79): ABCG8, ACVRL1, ADA, AGGF1, AK2, AMN, ANKRD26, ARAF, ATR, BIRC3, BLM, BLOC1S3, BRCA2, BTK, C1QB, C3, CALR, CARD11, CASP10, CBLB, CCND3, CD247, CD27, CHST11, CIITA, CLCN7, CLPX, COL4A1, DDX3X, DPAGT1, EFL1, EPB41, ERG, F13A1, F5, FANCG, FCGR2B, FLT3, FOXO3, GFI1, GLRX5, GSR, HK1, HLF, ICOS, IGF2BP2, ITGB3, ITK, JAK2, JAK3, KIT, KMT2D, KRAS, LRBA, LYL1, MLLT3, MVK, NBN, NT5C3A, NUMA1, PDCD1LG2, PHF6, PLAT, PMS2, POT1, PRKCD, PTPN6, PTPRC, RHAG, RHOH, RPL26, RPS27, SH2B3, STK4, STX11, TBL1XR1, TET2, TNFRSF17, TPI1

Column: AJH-101-467-s001.xlsx-Sheet1-Unnamed_2
Genes (77): ABL2, ADA, ARHGEF10L, ASXL1, ATRX, AXIN1, BLM, BLOC1S6, BRIP1, C1QC, CARD11, CASP10, CBLC, CBLIF, CD19, CD27, CD36, CD3D, CD46, CD70, CDC42, CEBPA, CLP1, CLPB, CLTC, CPOX, DCLRE1C, DDX6, DKC1, DPM1, ENG, EPB42, F13B, F9, FADD, FANCI, FAT4, FECH, FOXO4, GATA2, GSS, HAMP, HAX1, HOXA11, JAK1, KIAA1549, KLF2, KNL1, LAT, MAF, MAGT1, MLLT6, MPL, NBEAL2, NCOA2, NHP2, NLRC4, NUP214, PDE4DIP, PFKM, POLE, POU2AF1, PROC, RABEP1, RAD17, RASGRP1, RMI2, RPL27, RPS28, SBDS, SH3GL1, STXBP2, TAP1, TCF3, TOP1, TP53, TTC7A

Column: AJH-101-467-s001.xlsx-Sheet1-Unnamed_3
Genes (79): ADAMTS13, AFDN, ASXL2, ATM, B2M, BRAF, CCDC6, CD27, CD3E, CD3G, CD40, CFB, CHD7, CISD2, CISH, CORO1A, CSF1R, CSF3R, CTLA4, CUBN, CXCR4, CYCS, DEK, EHHADH, EPO, EWSR1, F12, F2, FANCL, FAS, FBXO11, FECH, FOXP1, FOXP3, GGCX, HBB, HFE, HOXA13, ITK, JAK3, KCNN4, KRAS, LCAT, LCP1, LRBA, MAFB, MALT1, MN1, MPL, NAF1, NFKB2, NHP2, NLRC4, NLRP12, NUP98, PDGFRA, PGK1, PIGM, PPP6C, PRKDC, PROCR, RAC1, RALGDS, RNF168, RNF213, RPL31, RPS29, RPSA, RUNX1, SH2D1A, SLC4A1, SOCS1, TAP2, TP53, TP63, TTC7A, TYK2, UBE2T, UNC13D

Column: AJH-101-467-s001.xlsx-Sheet1-Unnamed_4
Genes (81): ADAR, AFF1, BCL11A, BCL2, BRIP1, C2, CCND1, CD40LG, CD8A, CFHR1, CNOT3, CTPS1, CXCR4, CYBC1, DDX41, DHFR, DNMT3B, DTNBP1, ECT2L, EPOR, ERCC4, F13B, F5, FANCA, FANCM, FASLG, FBXW7, FSTL3, G6PD, GFI1B, HBA2, HBD, HJV, HMBS, HOXA9, IKBKB, JAGN1, KAT6A, LASP1, LRBA, LYST, MAPK1, MCFD2, MRTFA, MS4A1, MYC, NFKBIE, NHP2, NLRP3, NOP10, OLIG2, ORAI1, PDGFRB, PGM3, PIERCE2, PIK3CD, PLAU, PRDM1, PROS1, RAD21, RPL10, RPL35A, RPS7, S100A7, SEMA3E, SETBP1, SH2B3, SH3BP2, SLC4A1, SMAD4, SPEN, SPTA1, STK4, TENT5C, TPM3, TRRAP, UNC119, UROS, WAS, XIAP, XRCC2

Column: AJH-101-467-s001.xlsx-Sheet1-Unnamed_5
Genes (81): AFF3, AK1, BCL11B, BCL6, C3, CCNC, CD274, CD46, CD59, CD79A, CIITA, CNTRL, CYBA, DEF6, DNM2, DNMT3A, DNMT3B, EED, F7, FANCA, FANCC, FCGR2B, FERMT3, FUS, GALT, GATM, GLB1, HABP2, HBB, HBG1, HOXC11, HSPA9, IKZF1, IL2RA, IL2RG, ITK, JAK2, KAT6B, LCK, LMBRD1, MAGT1, MECOM, MGAT2, MNX1, MPL, MSI2, MYD88, NFKB2, NIN, NOP10, P2RY8, PER1, PIEZO1, PIK3R1, PLCG2, PNP, PPOX, PRDM16, PROZ, RAF1, RPL22, RPL5, SEPTIN5, SF3B1, SLC29A3, SMARCAL1, SNX29, SPTA1, SPTB, SRGAP3, STAT5B, TBXA2R, TERT, THPO, TINF2, TPM4, TRIP11, U2AF1, WAS, XIAP, ZAP70

Column: AJH-101-467-s001.xlsx-Sheet1-Unnamed_6
Genes (77): AFF4, ALAD, BCL3, BCOR, BTK, C4A, C7, CCR4, CD79A, CD79B, CFB, CFHR2, CREBBP, CYBB, DGKE, DOCK8, EGLN1, EIF4A2, ELANE, ELN, F8, FANCB, FANCD2, FCRL4, FGG, GAS7, GATA1, GP1BB, HK1, HNF4A, HOXC13, HRG, IL2, IL7R, KDM5A, LARS2, LEF1, LRBA, MITF, MMACHC, MPL, MSN, MYH9, NACA, NBN, NF1, NOTCH1, NPC1, PAFAH1B2, PARN, PICALM, PIGT, PLCG2, PMM2, PRF1, RAD51C, RAG2, RAP1GDS1, RFX5, RPL5, RPS10, SEPTIN6, SNX10, SOX21, SP110, SPTB, SRSF2, STAG1, STAT1, STIL, TNFSF12, TSR2, UBR5, UROD, USB1, VHL, ZBTB16

Column: AJH-101-467-s001.xlsx-Sheet1-Unnamed_7
Genes (75): ALDOA, ARHGAP26, BCL7A, BPGM, C4B, C8A, CARD11, CCR7, CD79B, CD81, CFH, CFI, CRLF2, ELF4, ETV6, F9, FAM131B, FANCC, FANCE, FGFR1, FOXN1, GATA2, GCLC, GP6, HOXD11, IDH2, IKBKB, IL21R, JAK3, KDM6A, KRAS, LMO1, MAD2L2, MAGT1, MLF1, MTCP1, MTHFD1, NBEA, NFKB1, NOTCH2, NPC2, NSD1, PALB2, PFKM, PIK3CA, PKLR, PLG, POLE, POT1, RAB27A, RARA, RBM8A, RFWD3, RFXANK, RPN1, RPS17, RTEL1, SERPINA10, SERPIND1, SH3BP2, SLC40A1, SLC46A1, SPECC1, SPINK5, STAG2, STAT3, SUFU, TCF3, TFG, TFPT, UROS, VPS45, WAS, WRAP53, ZMYM2

Column: AJH-101-467-s001.xlsx-Sheet1-Unnamed_8
Genes (77): ANK1, ARHGEF12, BCL9, C5, C8B, CALR, CARS1, CD28, CDK6, CR2, CSF3R, DGKE, ELL, EPOR, F10, FANCD2, FANCF, FAS, FNBP1, FYB1, GP1BA, GP9, GPHN, HOXD13, IKBKB, IL21R, IL2RA, IL7R, KDSR, LMO2, MCM4, MLLT1, MPI, MPL, MTR, MUC1, NCKIPSD, NHLRC2, NPM1, NRAS, NSD2, PALB2, PAX5, PGK1, PIM1, PNP, PSIP1, PTPRC, RAG1, RAG2, RBM15, REN, RFXAP, RPL11, RPS19, RTEL1, RUNX1T1, SEPTIN9, SH2D1A, SLC29A3, SLC34A1, SMPD1, STAT3, STIM1, SYK, TCN2, TFR2, TFRC, TINF2, TNFRSF11A, TNFRSF13B, VKORC1, WAS, WIPF1, XPO1, ZNF384, ZRSR2

Column: AJH-101-467-s001.xlsx-Sheet1-Unnamed_9
Genes (81): ARNT, ATP11C, BCORL1, C6, C9, CBFA2T3, CBL, CDKN2C, CFHR3, CHD2, CUX1, CXCL12, EP300, ETV6, F11, FANCE, FANCG, FASLG, FGA, FGB, FGFR3, G6PC3, GMPS, GP1BA, GPI, HIP1, HSP90AA1, IL21R, IRF4, ITK, KCNN4, KMT2A, LPP, MLLT10, MTHFR, MTRR, MYH11, NBN, NCF1, NLRP1, NRAS, NSD3, PBX1, PIK3CD, PKLR, PML, PRKCB, PRKCD, PTCH1, RAD51, REL, RHOH, RPL15, RPS24, SBDS, SGK1, SLC29A3, SLX4, SMC1A, SPTB, STAT5B, TAL1, TBL1XR1, TERT, THBD, TLX3, TMPRSS6, TNFRSF13C, TNFRSF1A, TNFSF11, TNFSF12, TRIM24, UNG, VAV1, VHL, VWF, WAS, WRAP53, YARS2, ZBTB24, ZNF521

Column: AJH-101-467-s002.xlsx-Sheet_1-Supplementary_Table_2_Genes_related_to_hematogical_malignancy
Genes (64): ABCB1, AFF3, ANKRD26, ARID5B, ATG2B, BAP1, BCL2L1, BPGM, BRCC3, CBL, CCND2, CD79B, CDKN1A, CLTC, CTCF, DICER1, ECSIT, ERBB2, ERCC6L2, FANCB, FANCF, FAT4, FGFR2, G6PC3, GATA3, GSKIP, H1-5, IDH2, IL16, IRF2BP2, JUNB, KIT, KMT2B, KRT20, MAD2L2, MAPK1, MED12, MFHAS1, MSH2, MYCN, NFKBIA, NRAS, PDGFRB, PLCG1, PRKCB, PTPRD, RBBP6, RPL26, RPS27, RUNX1, SAMHD1, SETDB1, SGK1, SMARCA4, SOCS1, STAG2, STAT6, TENT5C, TET2, TNFRSF14, TP53BP1, UBE2A, XBP1, ZFP36L1

Column: AJH-101-467-s002.xlsx-Sheet_1-Unnamed_1
Genes (54): AKT1, APC, ATM, BCL10, BCL6, BRAF, CBLB, CCND3, CD83, CNOT3, CTNNB1, DIS3, EPB41, ERBB3, ERF, FANCC, FANCG, FBXO11, FGFR3, GAB2, H2BC12, HVCN1, IGLL5, IL7R, IRF4, KLF2, KMT2C, LCOR, MAP2K1, MAX, MED16, MGA, MSH6, MYD88, NFKBIE, NSD2, PDS5B, PLCG2, PRKD2, RAC1, REL, RPL27, RPS28, S1PR2, SBDS, SH2B3, SP140, STAT3, SUFU, TET3, TP63, UBE2T, XPC, ZMYM3

Column: AJH-101-467-s002.xlsx-Sheet_1-Unnamed_2
Genes (58): ABL2, ALDH18A1, AR, ASXL2, ATP6AP1, BCL7A, CBLC, CCR4, CDC25C, CDKN2A, CNPY3, CTSS, DKC1, EED, EPCAM, ERCC2, ETNK1, FANCD2, FANCI, FBXW7, FLT3, GATA1, GNA13, H3-3A, ID3, IKBKB, ING1, KDM5C, KLHL14, KMT2D, LIG4, MAP3K1, MBD1, MEF2B, MTOR, MYO5A, NFKBIZ, NT5C2, PDSS2, PML, PRKDC, RAC2, RELN, RPL31, RPS29, SAMD9, SDHAF2, SF3A1, SMC3, SPEN, STAT5A, SUZ12, TERT, TINF2, TP73, UBR5, XPO1, ZNF292

Column: AJH-101-467-s002.xlsx-Sheet_1-Unnamed_3
Genes (59): ABRAXAS1, ALK, ARAF, ATP6V1B2, BCL2, BCOR, BRCA2, BTG2, CCND1, CD28, CDK4, CDKN2B, CREB5, CUX1, DNAJC21, EFL1, EPHA3, FANCL, FOXC1, GNAI2, H3-3B, ITPKB, KLHL21, KRAS, LTB, MAP3K14, MBD4, MET, MLH1, MYOM2, NFIC, NHP2, NOTCH2, NTRK1, PALB2, PHF6, PIK3CD, PMS2, PRPF40B, PSMB5, RAD21, RET, RPL10, RPL35A, RPS17, RPS7, SAMD9L, SEC24C, SF3B1, SMO, SPIB, STAT5B, SYK, TET1, TMEM127, TPMT, USP7, XRCC2, ZNF516

Column: AJH-101-467-s002.xlsx-Sheet_1-Unnamed_4
Genes (59): ACD, ARID1A, ATRX, BCORL1, BTK, CD58, CDC50A, CDKN2C, CHD8, CREBBP, CSF3R, CXCR4, DCK, DNM2, DOCK8, EGFR, EGR2, EPHA7, ETV6, FANCM, GNAS, HAX1, IDH1, IKZF2, INO80, JAK1, KDM6A, KLHL42, LUC7L2, MCL1, MYC, NF2, NOL9, NOTCH3, OSBPL10, PARN, PHIP, PIK3R1, POT1, PRPF8, PTEN, RAD50, RARA, RFTN1, RPL11, RPL5, RPS19, RRAGC, SETBP1, SRP72, TAP1, TRAF2, TRRAP, TSR2, VAV1, WDR24, ZAP70, ZCCHC8, ZRSR2

Column: AJH-101-467-s002.xlsx-Sheet_1-Unnamed_5
Genes (56): ACTB, B2M, BIRC3, CALR, CD70, CEBPA, CHEK2, CRLF2, CYLD, DDX3X, DNMT3A, DTX1, EGLN1, EPO, ERCC4, EZH2, FANCE, FAS, FGFR1, FOXP1, GATA2, GNB1, H1-4, HNRNPK, IKZF3, JAK2, KLHL6, LYN, MDM4, MPL, NFE2, NOP10, NOTCH4, P2RY8, PAX5, PIGA, POU2F2, PRDM1, PRPS1, PTPN1, RAD51, RASA2, RHOA, RPL15, RPS10, RPS24, RRAS, SLX4, SRSF2, TMSB4X, TNRC18, TP53, TRAF3, WRAP53, ZBTB33, ZEB1

Column: AJH-101-467-s002.xlsx-Sheet_1-Unnamed_6
Genes (56): ARID2, BACH2, BLM, CD79A, CHD2, CHST2, CSNK1A1, DDX41, DHX15, DNMT3B, DUSP2, EGR1, ELANE, ELMO2, EP300, EPOR, FANCA, FAT1, FYN, GRHPR, HRAS, IL10RA, JAK3, KMT2A, LZTR1, MECOM, MRTFA, NBN, NFE2L2, NOTCH1, NPM1, PABPC1, PDGFRA, PIK3CA, PIM2, PPARG, PRF1, PRRC2C, PTPN11, RAD51C, RB1, RIT1, RPL23, RPS14, RPS26, RTEL1, SETD2, SMARCA2, TCF3, TNFAIP3, TOX, TRIP12, WT1, ZBTB7A, ZC3H12D, ZEB2

Column: AJH-101-467-s003.xlsx-Sheet1-Supplementary_Table_3_Genes_related_to_myeloid_tumors
Genes (39): ABCB1, ABL1, ANKRD26, APC, ARID1A, ARID1B, ARID2, ARID5B, ASXL1, ASXL2, ATG2B, ATM, ATRX, B2M, BACH2, BCL10, BCL2, BCL6, BCL7A, BCOR, BCORL1, BIRC3, BLM, BPGM, BRAF, BRCA1, BRCA2, BRIP1, BTG1, H1-2, H1-3, H1-4, H1-5, HLA-A, HLA-C, HLA-DMB, LMO2, TAL1, ZRSR2

Column: AJH-101-467-s003.xlsx-Sheet1-Unnamed_1
Genes (38): BTG2, BTK, CALR, CARD11, CBL, CBLB, CBLC, CCND1, CCND3, CCR4, CD28, CD58, CD79A, CD79B, CDC25C, CDKN1A, CDKN1B, CDKN2A, CDKN2B, CDKN2C, CEBPA, CHD2, CHD8, CIITA, CNOT3, CREBBP, CRLF2, CSF1R, CSF3R, CSMD1, CSNK1A1, CTCF, CUX1, CXCR4, CYLD, DDX3X, DDX41, DIS3

Column: AJH-101-467-s003.xlsx-Sheet1-Unnamed_2
Genes (38): DKC1, DNM2, DNMT3A, DNMT3B, DTX1, DUSP2, EBF1, EED, EGFR, EGLN1, EGR1, ELANE, EP300, EPHA7, EPOR, ETNK1, ETV6, EZH2, FAS, FAT1, FAT4, FBXO11, FBXW7, FGFR3, FLT3, FOXO1, FYN, GAB2, GATA1, GATA2, GATA3, GFI1, GNA13, GNAI2, GNAS, GNB1, GSKIP, TENT5C

Column: AJH-101-467-s003.xlsx-Sheet1-Unnamed_3
Genes (38): HAX1, HNRNPK, HRAS, HUWE1, HVCN1, ID3, IDH1, IDH2, IGLL5, IKZF1, IKZF2, IKZF3, IL7R, IRF2BP2, IRF4, IRF8, ITPKB, JAK1, JAK2, JAK3, JUNB, KDM6A, KIT, KLF2, KLHL6, KMT2A, KMT2B, KMT2C, KMT2D, KRAS, KRT20, LCOR, LTB, LYN, MAP2K1, MAPK1, MAX, MCL1

Column: AJH-101-467-s003.xlsx-Sheet1-Unnamed_4
Genes (38): MED12, MEF2B, MFHAS1, MPL, MTOR, MYC, MYCN, MYD88, MYOM2, NF1, NFE2, NFKBIA, NFKBIE, NOTCH1, NOTCH2, NOTCH3, NOTCH4, NPM1, NRAS, NT5C2, P2RY8, PALB2, PAX5, PDGFRA, PDGFRB, PDS5B, PHF6, PIGA, PIK3CA, PIK3CD, PIK3R1, PIM1, PIM2, PLCG1, PLCG2, POT1, PPM1D, PRDM1

Column: AJH-101-467-s003.xlsx-Sheet1-Unnamed_5
Genes (38): PRF1, PRKCB, PRKD2, PRKDC, PRPF8, PRPS1, PSMB5, PTEN, PTPN1, PTPN11, PTPRD, RAD21, RASA2, RB1, RBBP6, RELN, RHOA, RPL10, RRAGC, RUNX1, SAMHD1, SBDS, SETBP1, SETD1B, SETD2, SETDB1, SF1, SF3B1, SGK1, SH2B3, SH2D1A, SMARCA4, SMC1A, SMC3, SMO, SOCS1, SP140, SPEN

Column: AJH-101-467-s003.xlsx-Sheet1-Unnamed_6
Genes (37): CDC50A, NSD2, SRP72, SRSF2, STAG2, STAT3, STAT5B, STAT6, SUFU, SUZ12, SYK, TBL1XR1, TCF3, TERT, TET1, TET2, TMSB4X, TNFAIP3, TNFRSF14, TOX, TP53, TPMT, TRAF3, U2AF1, UBE2A, UBR5, USP7, VAV1, VHL, WT1, XBP1, XPO1, ZAP70, ZBTB7A, ZFP36L1, ZMYM3, ZNF292
